Source: Rummagene, which extracts columns of genes from supplementary tables. Genes are given as human symbols even where the study used another organism, and not in the table's order.

Genes (9): CTNNB1 DCHS2 DSC3 DSP FAT4 PKP3 PPL SFN ZEB1
Column: medi-98-e14608-s001.docx-0-Table_S1_Top_20_with_combined_score_that_the_PPI_of_PKP3_co-expression_genes_in_ovarian_cancer_1
Caption: Supplemental Digital Content

Genes (13): ARMC3 CDH1 CDH17 CDH3 DSC1 DSC2 DSG1 DSG2 DSG3 FBXO7 JUP PKP3 SEZ6L2
Column: medi-98-e14608-s001.docx-0-Table_S1_Top_20_with_combined_score_that_the_PPI_of_PKP3_co-expression_genes_in_ovarian_cancer_2
Caption: Supplemental Digital Content

Paper: PMC6417525
